Paper: PMC5716757
Source: Rummagene, which extracts columns of genes from supplementary tables. Genes are given as human symbols even where the study used another organism, and not in the table's order.

Column: oncotarget-08-98646-s007.xlsx-Suppl_table_6-Supplementary_Table_6_Significantly_deregulated_genes_in_PRDM2insG_cells_grown_under_reduced_serum_conditions
Caption: ≥ 1.5-fold change in expression level in clones with restored PRMD2 (Figure 4B and **Supplementary Table 6**)
Genes (152): ADAP1 ADGRG6 AHDC1 AHNAK2 AJUBA AKR1B1 AMH AMOTL1 ANO1 ARHGDIA ARHGEF19 ARNT2 ASAH1 BAHCC1 BEND6 BMP4 CCDC28B CD24 CDKN2A CHCHD10 CIC CLDN18 CLDN4 CNPPD1 CNTNAP3 CNTNAP3B COL7A1 CPA4 CST6 DAD1 DDIT4L DKK1 DLG3 DLX2 DNMBP DPEP1 DRD1 DST DTX4 EFNB2 EGR1 EME2 ENC1 EPHA4 ETV1 EVPL FABP6 FAM163A FOXC1 FXYD3 FYN GFRAL GJA3 GJB4 GLRX GRHL2 H1-0 HOXB3 HSPA2 HSPB1 HTATSF1 ID1 ID2 ID3 IFT57 IGSF9 IL32 IL6R IL6ST INPP4B INPP5D JAG1 JCAD JUN KATNAL1 KCTD21 KIAA0040 KIF26A KLF10 KLF15 KLF6 KLK5 KLK6 KRT15 KRT23 L3MBTL1 LAMA5 LCK LIX1L LMTK3 LNX1 LTBP1 LTK MAN2A2 MANF MAP1S MEX3A MEX3B MMP14 MRPL12 MRPS30 MSTO1 MSX2 MTFMT MX1 MYL9 NBAS NEBL NGEF NINL NR2F1 OXNAD1 PDGFA PDLIM5 PER3 PIK3IP1 PKIB PNMA2 PROM2 PRR14 PTAFR PUM3 RFTN1 RGPD3 RND3 RSRP1 S100A10 SAMD3 SAMD5 SEMA3C SEPHS2 SESN3 SF3A2 SOX4 SPTBN2 SUSD2 TFPI TGFBR2 TMSB15A TNFSF18 TPRG1L TRNP1 USF1 USP29 USP46 VCAN VIM VSNL1 WNT3 XRCC4 ZFP36 ZNF532

Column: oncotarget-08-98646-s003.xlsx-Suppl_table_2-Supplementary_Table_2_Recombinant_AAV_homology_arm_designs_for_correction_by_gene_targeting_of_MSI_frameshift_mutations
Caption: possibility to design recombinant adeno-associated virus (rAAV) knock-in constructs for repeat correction [16, 17] (**Supplementary Table 2**)
Genes (21): ACVR2A AIM2 APAF1 ATR AXIN2 BCL10 BLM CASP5 CCN6 CHEK1 GRB14 HMMR MBD4 MLH3 MSH3 MSH6 PTEN RAD50 SEC63 TCF7L2 TGFBR2

Column: oncotarget-08-98646-s006.xlsx-Suppl_table_5-Supplementary_Table_5_Significantly_deregulated_genes_in_PRDM2insG_cells_grown_under_normal_culture_conditions
Caption: in all clones with corrected PRDM2 compared to parental HCT116 cells (Figure 4A and **Supplementary Table 5**)
Genes (128): ACSL5 ADAM19 ADSS1 AKR1B1 ANK3 ANKMY2 AP1M2 ARRDC4 ATP2C2 AXIN2 BHLHE40 BMP4 CBR4 CCDC28B CD24 CDH1 CDH22 CLOCK CLU CNTNAP3 CNTNAP3B CPA4 CRYBG2 CST6 CTH CYFIP2 CYP4F11 DAPK1 DDX11 DES DIAPH1 DKK1 DPEP1 DUSP5 EFNB2 EGR1 EMP3 ENC1 EPN3 EPPK1 ETV1 ETV4 FHIT FRAS1 FYN GALNT3 GAS7 GATA6 GDF15 GOLGA8A GRHL2 GRIN2B H2BC12 HOXB4 HOXB6 HSPA1B IGSF9 IL17RD INPP4B IRF2BPL ITPKC ITPR2 KDM5B KLHDC9 KLHL24 KRT20 KRT23 L1CAM LIMCH1 LMBRD1 LNX1 LRATD2 LTBP1 LYL1 MAL2 MARCKSL1 MITF MMP14 MPP7 MTFMT MYO1D NAV3 NES NR2F1 NR4A1 NRP1 OLFML2B OVOL1 PABIR2 PFAS PLEKHB1 PNRC1 POLR1E PROM2 PRSS22 PTAFR PXDN RET RFTN1 RPH3AL RRP12 S100A14 SAT1 SBK1 SEMA3C SH3RF2 SLC26A6 SLC29A4 SLC7A11 SOX4 SULF2 SUSD2 SYNPO TEX261 TICRR TMEM125 TMSB15A TMTC1 TNNC1 TP53INP1 TSPAN1 UTP20 VCAN VIM VPS13A VSNL1 ZC3H6 ZNF516
